Paper: PMC12048609
Gene lists read by software from the paper's tables and supplementary files (Rummagene). Names were converted to human gene symbols, whatever the organism studied; row order is not kept.

Column: 41467_2025_59459_MOESM1_ESM.pdf-3-Gene
Genes (18): ALPI, BCL2, CLDN5, CXCL8, CYP2C9, CYP3A4, DEFB103B, DEFB4A, FASLG, IL1A, IL1B, IL6, MUC2, MUC5AC, OCLN, SI, TJP1, TNF

Column: 41467_2025_59459_MOESM1_ESM.pdf-4-CTNNB1
Genes (15): ANPEP, CHGA, GAPDH, ITGA1, ITGB1, LRIG1, LYZ, PTK2, PXN, SLC5A1, TLN1, TLN2, VCL, VIL1, ZYX
